Paper: PMC8318284
Source: Rummagene, which extracts columns of genes from supplementary tables. Genes are given as human symbols even where the study used another organism, and not in the table's order.

Column: pone.0255142.s004.xlsx-Sheet1-Unnamed_4
Caption: vs <60 months before progression of disease, menopause (pre-menopausal vs post-menopausal) are presented in **S1 Table**  Multivariate analysis of OS with following clinical features included in the model: Stage (early vs late), type (I vs II), treatment response (>60 months before progression of disease vs <60 months before progression of disease), menopause (pre-menopausal vs post-menopausal).(XLSX)  Click here for additional data file
Genes (8): ATF3 CH25H EMP1 HBB HBEGF NAMPT POSTN PROCR
